Source: Rummagene, which extracts columns of genes from supplementary tables. Genes are given as human symbols even where the study used another organism, and not in the table's order.

Genes (6): TLR2, TLR3, TLR4, TLR5, TLR7, TLR9
Column: fphys-08-00508.nxml--Types_of_TLR
Caption: diseases such as psoriasis, gastrointestinal cancer, asthma, and chronic obstructive pulmonary disease (COPD; Table **1**)  The role of TLR activation in the pathogenesis of inflammatory diseasesTLR2TLR3TLR4TLR5TLR7TLR9

Paper: PMC5516312
